Paper: PMC13011747
Source: Rummagene, which extracts columns of genes from supplementary tables. Genes are given as human symbols even where the study used another organism, and not in the table's order.

Column: 13059_2026_3992_MOESM2_ESM.xlsx-S6_In_silico_perturbations-Unnamed_8
Genes (2031): ITGB1BP1, CD58, FTL, YIF1A, SLIRP, MTCH2, EIF3B, DAP3, DNASE2, REEP5, MPC2, MCM7, RRP1B, HOXB9, TAGLN2, SUGP2, LYRM4, ROMO1, CD63, MSRB1, ABCF2, REEP6, EIF2S2, EIF3J, ERP29, SUMO3, STX10, SELENOW, KMT5B, ANP32E, CNIH4, DEAF1, TSFM, RAB1A, PSMA4, SQLE, CST3, NOC4L, SRSF5, PHF5A, NDUFA12, ATP5PB, SRRD, TMEM167A, TIMM44, MRPL34, PRDX6, MTHFD2, ACTN4, PFDN4, TAF1D, STOML2, CHID1, PRP4K, PDRG1, NFIC, TTC3, KXD1, GFI1B, DPP7, SETD2, PFN1, CAPRIN1, WTAP, HEXB, TMEM9B, GNPAT, COPS3, KDELR1, TIMM13, NDUFS7, TATDN1, CD47, PYCR1, EAPP, DHPS, PPIG, RPL5, SYPL1, OLA1, PSMB6, PPP1R15A, PAK2, AHCY, PSMG2, TSPAN5, UBE2G1, BUD23, PCBP1, GPN3, MGAT1, MYC, GRK6, BAG4, SMIM1, MRPS5, OSBPL8, PIM1, C5orf24, RPL4, PTGER3, THYN1, MTHFD2L, POLR2L, PPP1CA, SREK1IP1, SUOX, ATP5F1D, CDC37, NRDC, TYW3, CAPZB, RAN, CRLS1, TIMM50, ILF3, IPO7, SAE1, POLR2G, PRPF40A, KCNK1, CYREN, TMEM138, SPN, WBP11, TRIP10, SF3B2, PSRC1, NMU, UAP1, PPP1R35, TIMM17A, UCHL5, ANAPC7, TFRC, ERGIC3, ZNHIT1, STARD7, ARID4B, SMYD3, GUK1, PGP, SF1, UBE2T, ACP5, DNPEP, CELF1, CUX1, CBX1, KIAA1143, ICAM4, RNF114, DRAM1, TRIP6, MFGE8, PRKCB, NOL10, VDAC2, HELZ, BSDC1, AKR1A1, RHOG, SRSF4, KHDRBS1, CRELD1, TMEM160, PSMA2, ATP2A2, LSM14A, NAXE, ARL6IP6, IDH3B, SRSF3, ISCU, KEAP1, CSNK1G2, LAMTOR1, SRP9, RPL22, SCD, HDAC1, DBNL, SACK1A, GADD45A, NAMPT, CLNS1A, PPP2CA, RPL35, BZW1, LMAN2, RAC3, CMBL, RBM39, THOC6, FGFR3, ANAPC11, EIF6, ARHGDIA, LSM1, POLD4, UQCC3, MRPL24, HOXB7, NDFIP1, CYB5B, MCRIP2, ASH2L, FGF2, PCGF5, CXXC5, BUD31, TOMM7, AGPAT1, ERH, RPS27, EDF1, MIF4GD, SF3A3, MAN1A2, DCP2, ZDHHC3, TOMM22, NAP1L4, PPP1R9B, PHPT1, TPGS1, SNX9, RTF2, WIPF3, TSN, HSP90AA1, BBLN, H2BC5, B3GAT3, TUFM, RPL23, RAB11B, PSAP, GYPC, FLAD1, ZNF431, KNOP1, MRPS2, CTSH, NUDT22, PRRC2A, ID2, RNF24, FHL2, KRT18, SEC14L1, CWC27, SLTM, IGF2BP3, RAD50, RCC1, CPNE3, RPS16, TXNDC17, PRSS16, NABP2, ATP5PO, TMEM223, WDR46, RPL24, APEX1, SIAH2, EIF3M, SRD5A3, SLBP, ATF6, PTPN1, POLR2H, ZDHHC4, CANX, TMEM14B, SAFB2, RAB5C, PLA2G12A, PFDN6, RBBP4, DDX49, BTF3L4, HDGF, ANP32B, H3-3A, RPL29, PA2G4, YTHDC1, YWHAG, AIMP2, DDX46, ARV1, RPL23A, NT5C3B, SURF1, PHB2, RPS29, TMEM219, PAPOLA, PRDX1, MRPL27, KEL, WSB1, SUB1, FYTTD1, ZHX1, CENPN, TFG, MAFG, CALM3, HOXB4, FCGR2A, TMED9, TCAIM, YWHAQ, NMT1, STXBP2, MECR, CMC2, CS, CENPW, NOL7, PDIA6, RPL3, FAM89A, ATP6V0B, TRAF4, CYBA, COXFA4, LGALS3, MEAF6, CSNK2B, YWHAH, ZC3H8, H2BC15, SSNA1, SDHC, DRAP1, COPZ1, LAMTOR5, LSM7, KHSRP, AFG3L2, NELFCD, RPL37, TMEM126A, RPS19, SMARCE1, MYDGF, MRPL12, CITED2, LMNB2, AKIP1, OST4, KLF3, ZNF273, ZFYVE21, NME4, DAZAP2, HINT1, SRSF7, AKAP19, NDUFB6, TBCC, DERL1, DDX54, SNAPIN, ALKBH7, ZNF280D, RNPS1, TOMM40, TMPO, RNF167, NCR3LG1, KRT10, RPL36, PPP1R11, GNAI3, EBPL, DTX2, GNL3, FIG4, PCM1, STX3, CD55, PPM1G, MTRF1L, JUNB, UGP2, SPTSSA, HBQ1, SCARB1, RNH1, RPLP0, CSNK1A1, DLD, RIPK2, PSMD3, RNF8, TSNAX, UBXN1, VARS1, GIPC1, TMC6, NOP53, TPRKB, BOLA3, DCUN1D5, CPEB4, CHCHD10, HAX1, CALM2, ELAVL1, UROD, CHCHD5, HDDC2, EZH1, RPL27, C6orf136, TECR, PSME1, UBTF, BCAT2, RPF1, MAD2L1BP, FUT1, UBE2Q2, ANTXR2, RAB13, HNRNPA0, MLST8, POLR2F, PWP1, MLF2, TRIAP1, ATP6V0E1, USP48, DDX41, TMEM258, LYRM7, HMGN2, RPS10, UBE2D4, SPCS2, MYO1D, VPS29, HES6, HNRNPLL, LIMK2, EIF1, POLR1D, ETF1, AK1, ADAR, MRPL40, ENO1, RHOC, GATAD1, PSMG1, NASP, RPIA, HNRNPR, RPS28, RPS11, KIF2A, TAPBP, HBE1, BLOC1S4, SRP72, VTI1B, MYL6, ABT1, RMI2, RPL30, FAM174C, ARF5, PBX2, SNX6, YBX3, HMBS, SPG21, MPZL1, RPL12, DNMT1, FAM204A, ETFA, TM9SF3, MRGBP, DYNLL1, FLYWCH2, SOCS1, SNRNP40, DNPH1, CYC1, SDHAF2, CHTOP, ARPC3, SRM, NFYC, MRPL35, U2SURP, FIS1, ST6GALNAC1, CD83, ZFP36L2, RBM25, NUDT3, ACYP1, UBA2, SLC35B1, NDUFAF8, BCL2L12, ATP5MF, HIGD2A, PPOX, LSM5, JUP, UBFD1, TAF6, CKB, PIGV, CD164, HBG2, NRAS, UBE2G2, EIF2A, PITHD1, SMARCA4, PSMG4, TIMM10, RMND5B, OARD1, RAD23A, NPEPPS, CDK12, RBM42, COA6, STARD3, COX11, GSTK1, PTBP1, ATP5MC1, TAF11, BLVRB, XRCC5, SPACA3, H1-2, RUSC1, SERPINH1, AK2, DEXI, HM13, EPM2AIP1, SIKE1, BCL7B, RTN3, BET1L, MAGOH, MYL12B, EMC3, MRPL54, SMUG1, REXO2, PNN, NSD3, CTSZ, CCZ1, NAE1, ACBD3, CCDC12, CCM2, MGST3, NR2F6, ITGAE, RPL26L1, CD46, ZNF138, MRPS26, RPL13A, BCAP29, SERBP1, EPN1, PODXL2, ASXL1, TNRC6B, IMMT, KTN1, NANS, PRR3, RAB7A, FBXL12, NRTN, GSPT1, TIPRL, H2BC11, GATA2, EIF2AK1, BIRC5, TOP1, MRPS18C, TMSB10, KIT, RRP8, WIPI2, OSTC, TYW2, ACTG1, SLC29A1, CAPZA2, FEZ1, SMAP2, DDX39A, SCG3, DUSP12, TUBB, SMIM26, ZFP36L1, TMEM126B, TNIK, ASNS, COA4, HOMEZ, PTP4A2, EIF3K, C12orf57, ACTR3, CNN2, EED, ELOF1, ARID3A, CDC34, CERS2, GTF2H5, UFC1, CD9, GGPS1, PRSS21, TUBA1C, MEA1, SLC1A5, PRPF8, CINP, KLF1, EIF3D, HADHA, SUMO1, CHD1, NMI, SAR1A, RAB4A, COX4I1, NUCLEOLIN, MRPL52, NDUFA6, DDX17, SH3GLB1, FXYD5, NDUFB7, DNAJC21, RPL14, CHD9, ZDHHC19, ELOVL5, TUBB6, MAPRE1, CFL1, SSBP4, CHCHD4, SEC31A, H4C3, THEM4, CSTF3, DHX9, GAMT, CCNB1IP1, TSEN15, USE1, INSIG1, COX17, ATF4, GET3, RUVBL1, OCEL1, BRMS1, MANSC1, ABCB10, OCIAD1, ZNF593, RPL18, PAICS, TMEM59, RPS13, RNF217, RPS2, NUP155, RPL27A, ADRM1, GUSB, MBOAT2, PSME3, PRR13, POLR2E, EIF3A, COMMD6, RRP1, CLIC1, SMIM7, CAPZA1, MAN1A1, TEX15, CENPV, SEC11A, TSLIG1, DNAJC9, PGAM1, GPBP1L1, USP14, HTRA2, NKIRAS2, SYT10, ZMYND8, TNIP2, RPUSD3, RPL7A, BRK1, SSR2, NCBP2, FKBPL, BLOC1S2, EIF5A, NSD2, ZFAND2A, RABIF, SLC3A2, MBD4, ORMDL1, NENF, GSTO1, SRSF1, C1orf52, MEX3B, KRTCAP2, PDZD8, WHR1, ELOVL6, TSR3, RHOA, GNB2, HCFC1R1, NDUFB10, SDF2, CAT, MRPL46, TLE5, APH1A, ARF1, CLSPN, INTS15, MMAB, NDUFA9, RAB5IF, COX7C, NDUFS3, PPP1R14C, GPX4, MED8, CEP350, SLC10A4, RPS26, MAD2L2, POMP, TMEM69, RAB31, CTCF, CNOT7, UTP11, GMPS, UBE2D2, CNKSR3, SLC25A39, DARS1, METTL5, TOMM20, GAPDH, PSMA7, MRPL32, MRPS10, RIOK1, RPL28, DGUOK, RPN1, P4HA3, NDUFAF2, NIP7, H2BC12, TSPAN13, TMED2, ALDOA, DEK, EIF3E, MRPL28, PAIP2, DCAF13, UBXN4, TRAPPC4, RAE1, NDUFS2, SCO2, C1D, COL18A1, CLTC, PPIE, EGLN1, GTF3C2, CBX3, ABHD17A, ICAM3, TPX2, PDZK1IP1, RPL41, NEDD8, HRAS, YBX1, PSENEN, ATG3, LDHA, PKNOX1, H1-10, GPANK1, CTSL, ST13, LEPROT, CCT5, JUND, PKM, NDFIP2, HBA1, CD320, TRIM58, MGAT3, CEBPZOS, CTSB, PHF19, CD33, DAXX, HNRNPAB, GNPDA1, PSMD13, BSG, MRTO4, ARL5A, MND1, KLHDC3, SF3B5, WDR83OS, RPL15, SDAD1, LSM3, FAM177A1, COX8A, TGS1, COIL, RAD17, CEP57, MRPL16, RPL8, MTHFD1L, DDX39B, SNRNP27, ENSA, INO80E, CMIP, EMC4, STIP1, NAA50, E2F1, TUBA1B, KATNA1, VDAC3, LSM2, COX6A1, CHEK1, NACA, SEH1L, PDLIM1, CDC42, PPIA, EEF1E1, TRNAU1AP, SSR3, PSMD8, GLRX5, TMEM259, NFKBIL1, MIEN1, NDUFV2, SUPT16H, MRPL55, RANBP9, FDPS, RPS27A, RPL11, LBHD1, TRIR, LMNA, TPT1, TLCD4, PTRHD1, MRPS34, TMEM222, ZC3H18, BLVRA, TOMM5, CD2AP, HSP90AB1, WNK1, UBE2N, XPR1, NDUFB2, ATP5MG, HMGB2, RPL36AL, MARK3, WDR77, LAPTM4B, ATG4D, TMEM218, DDA1, CDK6, NCBP2AS2, CCDC85B, MPLKIP, NDUFS6, FXN, MTPN, SEC61B, C19orf25, YTHDF2, PITX1, PPIL1, RPL21, CD69, COX20, PSMB2, SORD, C6orf89, BPGM, ADIPOR1, MRPS11, NDUFB5, BTF3, CARS1, CTSC, SPNS1, COA1, GNL2, PTTG1IP, CDC42EP1, MZT2B, TMBIM6, SFT2D1, ZNF672, SARAF, PTPMT1, MRFAP1, APLP2, TGFBR1, STRBP, CNOT11, ZNF580, COA8, RPA2, FBXO5, HBD, PFDN2, PMVK, ATP1B3, COX7A2L, U2AF1, DCTN2, CARHSP1, MRPL22, HDDC3, BCAS2, RNASE1, UBAC1, APIP, ATP5ME, HEMGN, ATP6V1G1, NAA15, SEC61A1, TPI1, LIN28A, SLC25A19, RDX, GALE, CENPU, NUP42, LBR, SLC50A1, EML4, SSBP2, ENDOG, RNASEH2C, CAPN1, NDUFS4, ST3GAL5, NEU1, WDR18, CALU, TMEM165, PPP4C, RAB21, RBBP6, NDUFA8, RAC1, MRPS25, GPS1, TMEM97, COX6B1, USF2, RPS12, RAD21, MMADHC, DYNLT1, PSMC5, ARL4A, ZNF655, MRPL10, GATD3, RHBDD2, TSPO, NXT1, ATP5IF1, PURA, SDHAF1, GPBP1, UROS, ILF2, PLIN3, SLC25A3, ZNF207, PARP1, VPS72, YWHAE, ILK, RNF213, CNRIP1, PEX19, DECR1, CDC5L, CCDC167, GID8, CISD2, AKR7A2, EPHB6, RNF166, SNRNP25, SENP2, NIFK, POP4, GNG5, SPCS3, MRPL2, YKT6, REX1BD, RNF7, TRMT112, PFDN1, PFDN5, DNAJC4, PEX16, BANF1, BCL2L1, COMMD7, C1orf122, MPV17L2, GRPEL1, UQCRH, TXN2, DPF2, GSK3B, CEP104, PCTP, MRPL11, WDR74, NUP37, ZFPL1, FBL, SRSF2, SNRPB, TCF3, C6orf47, XPO1, PIH1D1, ANTKMT, SBDS, NSUN5, SOD1, PDCD6IP, HIGD1A, POLR3K, COX6C, CTSD, TFR2, SF3A2, ASF1B, MTDH, MRPL37, SMIM12, ARL2, PTPRC, GADD45GIP1, DAD1, RBM7, VAPA, NT5C, FASN, SRPRA, COPS8, RBIS, FTH1, MCUR1, STT3A, SND1, MRPL41, AKAP11, SYNGR2, CGGBP1, KIF5B, EREG, UFD1, YWHAZ, BAZ1B, SELENOH, MPV17, RAB1B, MS4A4A, XRCC6, MRPL3, SOCS3, NAT10, ZNF706, TBCB, ANK1, ZNF22, FUBP3, SH3BGRL3, FBXO9, RALBP1, DCXR, ELF3, NUDT5, HP1BP3, SF3B6, PYCR2, LRPPRC, NDUFAB1, PRKAA1, UBE2B, DPM1, POLR1H, PRELID2, NUCB1, SSX2IP, CYBRD1, UBE2I, UBE2F, TESC, RTN4, HMGN1, TMUB1, ZCCHC17, POLE4, CHPF, CCT3, RNF216, CLEC11A, RNF126, DIMT1, BMP2K, MED28, ISOC2, CNBP, GPATCH4, AKIRIN1, TSLIG2, PLK1, SLC25A32, ATRAID, HMGA1, HBZ, NOP14, DNAJB11, PTMA, MTIF2, ERCC1, IMPA2, TAF10, BYSL, MVB12A, ISOC1, PPP2R1A, ATL3, PSMD4, RPS20, SORT1, TMEM14C, MRM2, SEC11C, YARS1, MRPS15, UQCR10, LYN, MRPS18B, MTX1, LRRFIP2, PKP3, ANKRD12, SNW1, NQO2, GNL1, JARID2, MRFAP1L1, SKA1, RIC8A, NUDT4, QPRT, TIMM22, RPS6KB2, RPL37A, UQCR11, GEMIN6, E2F4, THRAP3, TFDP2, RWDD1, DUT, MKNK2, CDC42EP3, CHTF8, MPG, GCAT, DNAH14, USP47, PPA1, TMED4, SSB, CIAO1, HNRNPF, DESI1, RPS6KC1, RRP36, SKIC8, AP3D1, PSMC3, RNF145, GRAMD1A, RING1, MINPP1, CYRIB, MRPL21, CCND3, RFC4, RRM1, NAV1, BRIX1, MDH2, ADH5, TUBG1, EBNA1BP2, JPT1, POLR2I, ATP6V1F, CCDC88A, PSMA5, FBH1, NDUFAF6, RAD1, CCNB1, SIVA1, PSMA1, RPS6, MRPL42, CPSF7, MACROD1, AZIN1, EIF4EBP1, PARK7, MATR3, GRN, SELENOF, MAP1LC3B, FKBP8, C14orf119, RALY, MRPS33, SRRM1, RPS3A, TYMS, MRPL17, PCNA, MALSU1, LEPROTL1, RCSD1, FAF1, CENPX, PPT1, EPB41, P4HB, POLDIP2, PRCC, TMEM208, ZNF75A, TRAPPC3, UQCRC1, PSMB5, LARP1, PPIH, CHPT1, BET1, ATOX1, PRDX5, TBPL1, LUC7L3, NSMCE2, B4GALT3, KPNB1, TSPAN4, CFAP36, EPRS1, DAZAP1, SART1, MRPL58, TM2D2, SLC39A8, IMPDH2, KHDC4, GGCT, NDUFB4, PSMF1, FAXDC2, ZC3H11A, PKN1, OXLD1, ANKRD11, SEC61A2, WARS1, HSPA9, MCM3, FKBP1A, RAB11FIP1, NNT, ATP5F1B, MOSPD3, NUBP1, RPS15, TRA2B, KRT19, LRIF1, GCHFR, CHST2, SCP2, CCT7, NSL1, ACTB, SLC35A4, HNRNPA2B1, HDAC3, CYSTM1, ELOA, EIF4EBP2, EIF3H, PRDX2, ANAPC5, UQCRC2, AGFG1, BTG1, PRPF38A, MOCS2, PICALM, RPLP2, PCBD1, RPL18A, IFITM1, RPS19BP1, CLPP, DDRGK1, EXOC7, MRPL51, VAMP8, SVBP, EMC6, DDT, MYL6B, TAF12, CDCA5, ECI1, CYB5R1, BRI3, HEBP2, METTL9, FECH, SAMSN1, HIKESHI, SLC25A1, TRAPPC1, IFT20, SMC3, AKR1C1, SKP1, JTB, EMC7, TMEM9, BAD, DNAJB1, RPS23, ACIN1, UBL5, NDUFB3, CIRBP, ID1, DPH2, NHP2, STMP1, AP1S1, SRSF9, MTX2, TXN, PRPF19, CBS, C1orf35, TPM3, GINM1, BROX, TMEM179B, NPC2, ADISSP, MRPL49, IDH2, RDH11, VKORC1L1, ABHD11, PPME1, TPD52L1, SMIM19, CEBPZ, RABL6, RSL1D1, TMX2, AFDN, SLC25A10, TTF2, CHD4, PSMD11, CD2BP2, STEAP1B, OAZ1, SGTA, EIF4H, CDKN2C, RHEB, NFU1, SET, RPS21, CTDNEP1, ZCCHC10, YRDC, SNRNP70, MRPL15, CBX5, ATP5MC3, DDX1, CDK4, EIF4B, MDH1, MRPS18A, TBC1D7, GMPR, ATP5F1C, TIMCC, SSR1, SNRPD2, UBE2D3, IGF2BP1, SLC25A37, RAD23B, BNIP3, CCSAP, R3HDM4, VASP, RNF19A, AGAP1, ITGA5, ATP5MC2, PABPC1, EIF1B, SERF2, LRRC59, GLO1, C9orf78, FYRD1, TPST2, CCT2, GSTP1, EXOSC4, CIB1, TMEM147, SRP14, RELN, NSD1, AUP1, UQCRFS1, PCMT1, ERMAP, SNRPE, CSDE1, SERPINB1, RPS8, FHL3, ADSL, NDUFV3, KIF22, POP5, CHRAC1, NME3, STMN1, TMED3, COQ4, SNF8, ANXA1, BORCS5, LMAN1, TMEM205, COPRS, TCOF1, GATAD2A, KIAA0232, EXOSC1, TPR, RSRC2, PDXK, HSPA4, DAP, FADS1, RPN2, SDHB, PPP2R3C, PDIA3, LYPLA1, MLXIP, RPS25, RPL9, APRT, CDC123, LAMTOR4, CSTB, PPP1CC, PRKCSH, RPL10A, RPL6, SLC30A5, C17orf58, THOP1, CHCHD1, RBX1, MRPL14, TMEM123, HMG20B, HBG1, MLLT10, SNU13, VDAC1, DHX29, MIX23, COPS6, MTFR1L, GAR1, DEF8, IAH1, CREG1, GLUL, FIBP, HSF1, METTL17, MRPS16, GLRX2, DIPK1C, AGGF1, CAMLG, ATP5F1A, EIF2S1, HNRNPA1, DUSP23, ZDHHC12, PLAGL1, BABAM1, NDUFB8, EMG1, ZEB2, ARPC1A, PPAN, NOP16, RPL7L1, POLD2, ANP32A, ATF6B, ECI2, PABPN1, SUPT4H1, PCBD2, HOXB2, KDM5B, EEF1A1, RNF181, COPE, RPL19, DOHH, KLRF1, CDK7, CDK1, DNAJC8, WASF2, PCBP2, ING2, NPM1, PCYT2, CCDC124, CSNK1D, NUP98, PPAT, COPS9, EIF5, RPL32, MRPL18, SLC39A3, SMARCC1, VRK1, EIF3I, BAX, MPST, PDAP1, FKBP2, LAMTOR2, CHMP4B, USP34, KCTD20, DLK1, MBD3, PTGES3, ARFIP2, EEIG2, SAR1B, RASSF7, EIF3G, NUBP2, COMMD3, TARDBP, RPL13, TRADD, ZFAND6, CD151, ST3GAL4, RNASET2, CKLF, EIF4A2, MYL4, SCAMP4, NUTF2, KCNN4, ASAH1, MRPS23, TCF25, ANAPC16, MRPL9, NELFE, XPO5, ENY2, POLR1C, OSBPL9, SLC44A4, RPL26, STAU1, TRAPPC2L, DDX5, LSM4, BAG6, PNO1, C1GALT1, MRPL4, PGPEP1, PRKAR2B, DTD1, TMEM41A, RPL17, NAA20, RPL31, CCDC137, VCL, EWSR1, KRT8, BRD4, PHB1, EI24, ADAMTS14, UHMK1, RPL38, TMEM183A, HNRNPUL1, SERPINB6, RBM17, IMP4, COPS2, FAU, NDUFS8, FSCN1, DNAJC1, ATP6V1C1, OR2AT4, NUDC, CAP1, RPA3, MRAP2, RTL10, ZNRD2, DNAJA1, RPS27L, TGFB1, NICOL1, MDK, ZNF550, IFT25, SNX17, TSSC4, EEF2, YIPF3, UQCC2, SEM1, CYCS, FLOT1, ELOB, NET1, IRF2BP2, PDHX, PEBP1, PMF1, ISG20L2, SPTA1, COMMD1, HECTD1, RPS3, PNPT1, H2AZ2, CCND2, STAT5A, MAT2A, RAP1A, ACTR2, POLR2J, PSME2, EMP3, HNRNPU, GRB2, ATG5, NDUFA11, CD59, PRELID1, KGD4, CHLSN, CUTA, SMDT1, LSM12, COPB1, MICOS10, TMCO1, DCAF7, UBC, NAP1L1, GTF2F1, RPSA, SSRP1, DPH3, GDI2, ABRACL, DNM2, NDUFB1, CSE1L, MARCKSL1, CD81, MRPL43, EIF2B3, TMA7, CMPK1, SFPQ, SINHCAF, SPRTN, PTDSS1, KDELR2, PHRF1, MITF, SLC20A1, TRIM24, PSMB4, AP2S1, PTMS, SRA1, MPC1, EXOSC5, YY1, SPCS1, PSMC4, HHEX, TCERG1, TALDO1, STAT3, GMPPA, NFE2, NPTXR, SNRPA, DFFA, TUT4, FSAF1, EIF4G2, SNX3, EMID1, PNISR, LRRC47, PIN1, RGS14, SON, ANXA7, SUZ12, CCT4, TSC22D4, PABPC4, HAGH, MRPS6, SRRM2, PAIP1, BST2, RWDD4, VKORC1, TMEM98, UVRAG, VPS25, CAPNS1, CA8, RPL39L, MIDN, DNAJC7, CBFB, BAZ1A, ENDOD1, ESRRA, CAB39, COA3, POP7, COASY, SLC6A6, ST7, ZBTB35, DYNLRB1, PLEKHJ1, DTNBP1, CCDC86, EIF3L, CHCHD7, FADS3, BCL7C, CALR, MAP4, PAXX, UBR5, DRAM2, EXOSC3, C22orf39, FUS, TGOLN2, TRIM27, WDR3, RPP30, METTL23, RIF1, HMGN3, EEF1D, NFATC3, RPL35A, SRSF11, RNASEH2A, RANBP1, ISYNA1, ATP5MK, SRPK1, MYL12A, GPATCH8, IL6, RACK1, RNF5, HBB, RNF139, TMEM150A, ASPSCR1, SUMO2, SNRPD1, ICAM2, ETFB, PIGH, EPS15, AHCYL1, CWC15, APOBEC3C, PDCD2L, C19orf53, SAP18, CFD, SRP19, ARFGAP2, ARPC1B, CDT1, LYRM2, ATP5MJ, BRD2, LMO2, NSA2, B2M, MACROH2A1, CKS1B, ASB1, ATP1A1, H2AC6, FAM133B, MFF, HNRNPC, PTBP3, MTCH1, ARID1A, ATP5F1E, HNRNPDL, NIPBL, PIP5K1C, H3-3B, GTF3C5, RPL34, MRPL23, ZNF581, ABCF1, CNPY2, GPR68, SIGIRR, HIPK3, MRPS7, SNRPG, CIAO2B, SAC3D1, RPS15A, NDUFA10, CTR9, SNRPC, LTAP1, SLC35E1, LYL1, CLN6, PGLS, UBE2K, EIF4E, MSRB2, IWS1, TMEM50A, ATP5PD, AK6, GTSF1, NDUFA13, VAMP2, MAP2K7, LY6E, EXOSC7, RPS18, POLR2K, NDUFB9, CCNI, SYNGR1, UBA52, HSPB1, TARS1, GCSH, COMT, AGTRAP, TMEM167B, MAX, HNRNPM, TMEM230, CTTN, UQCRQ, PSMB7, METTL26, ZNF146, EIF4A1, RBCK1, LSM10, ARIH2, PSMG3, UBB, PHYKPL, MICOS13, RHAG, COX5A, TAF7, TBCA, MRPL36, NARF, KCMF1, IFITM2, NUCKS1, RPS14, AKAP8L, MKRN1, NDUFS5, NGDN, CENPH, PPP1R8, IMP3, RAD51C, PRPF38B, MRPS35, MZT2A, CDCA7, ERG28, GPI, FEN1

Column: 13059_2026_3992_MOESM2_ESM.xlsx-S7_Human_enhancer_centric_pert-Unnamed_8
Genes (734): SERPINH1, NCBP2, WDR83OS, PRCC, SPACA3, GLUL, FEN1, ICAM4, PSMG4, RTN4, CD151, H2AZ2, KRT10, TRIM27, LRRC59, PLEKHJ1, MDH2, SCARB1, SAR1B, KXD1, SF3B5, UBE2D4, LYL1, PPAN, TPST2, PAICS, MRPS23, BRI3, VARS1, WDR77, RRP1, AKR1C1, C19orf53, GPR68, ZNF138, MRPS7, POP5, MRPS18A, FBXO5, H2BC12, OXLD1, CHRAC1, DEAF1, PSMA2, TPD52L1, FAU, DNPH1, LSM4, UROS, UBE2F, EEF2, LY6E, TAF10, NARF, NUCLEOLIN, BSG, ARV1, ZNF431, ZDHHC3, PTGES3, TOP1, RPL24, ZNRD2, EMID1, CGGBP1, AKAP11, NUCB1, CSTB, GMPR, ACTB, HBE1, MPG, FXN, ENDOD1, ICAM2, SLC20A1, MS4A4A, CNRIP1, ITGA5, ENY2, EIF3B, EIF3D, ZHX1, RPL27A, NDUFB8, CMBL, TRIM58, TLCD4, MTHFD2, CDKN2C, KIF5B, RPS15, HDDC3, TGS1, RPL8, SLBP, BCL2L1, SF3A2, SUMO3, EIF4B, PHRF1, ASB1, RALBP1, MYC, CHCHD5, CCND2, PRKAA1, UQCR11, ETFA, MIF4GD, SRP9, CARHSP1, MOSPD3, TRIR, POLR2E, CNBP, BLVRA, ID2, PPIL1, LTAP1, EI24, GPN3, JUND, DYNLL1, CAT, SDHC, ZNF672, POLR2K, SUOX, GALE, RPLP2, PGPEP1, POP4, NDUFB4, RRP1B, UBE2Q2, LSM1, NOP53, ABCF1, KHSRP, NDUFB7, LSM3, GEMIN6, SIGIRR, UBA52, ZCCHC17, NDFIP1, HDDC2, ZBTB35, SNRNP27, UFD1, EIF5, JPT1, CD47, DLK1, IFITM1, GNB2, RPS15A, CIRBP, ICAM3, TUBG1, MAT2A, FTH1, TYMS, ELF3, ZFP36L2, PDCD6IP, PDLIM1, FGF2, GPX4, CST3, CPEB4, POMP, PABPC1, GSTP1, SNRNP40, FIS1, DRAM1, BLVRB, SSR3, GAPDH, PITHD1, RPL11, CD83, AGTRAP, COA1, CLNS1A, CDC123, EPN1, RNF24, SLC25A39, BCAT2, MRPL4, TSC22D4, H3-3A, SENP2, RPL26L1, RWDD1, LSM2, PRR13, VCL, EIF3G, RNF114, NACA, SIAH2, HOXB9, GYPC, HNRNPAB, SH3BGRL3, ZDHHC19, MINPP1, RPS16, ATP2A2, RPL19, COPE, RPL3, FKBP8, CHEK1, PEX16, SEC61A1, SAFB2, CYBRD1, YWHAZ, GMPPA, TALDO1, NELFCD, ABHD17A, DCP2, ARID3A, EWSR1, PYCR2, PPP1CA, MRFAP1L1, RPS3, PTBP1, CEP104, ISOC1, HNRNPLL, GLRX5, ARL5A, CKB, SRSF9, PEX19, TRIAP1, CD46, IRF2BP2, RPL37, LBR, HEXB, ADIPOR1, KIAA0232, CD58, MTCH1, CBFB, HOXB4, CAB39, CTSB, BOLA3, NHP2, CDC37, COX8A, NDUFB1, WHR1, DECR1, ANP32B, RPUSD3, RPS25, NDUFB9, NFE2, SNF8, XRCC6, TOMM7, CXXC5, FTL, PIGV, LYN, CREG1, EIF1, POLR1H, MOCS2, PHF5A, PPP1R11, MGAT3, CEP57, CA8, CSNK1G2, KRT19, ATP5IF1, STT3A, PLK1, BLOC1S4, RAB7A, RHOG, MTFR1L, SSNA1, GNL1, CMPK1, HMGA1, TUBA1C, RNF181, SON, TYW2, LMO2, SOCS1, MKRN1, TMEM183A, GRPEL1, TBC1D7, GPANK1, CHCHD10, RPL12, ACTR2, CLPP, PPP1R8, MND1, TMEM41A, ADISSP, EIF4G2, BNIP3, MKNK2, DYNLT1, PHF19, ATP5F1B, U2SURP, IL6, CAPZA2, EXOSC4, COPB1, AGFG1, SYNGR1, PKM, ADAMTS14, MLF2, TECR, RNF5, GRN, MRPL14, DAZAP2, KCNN4, SMIM19, PRDX6, PRPF38B, KLRF1, ANXA1, MRFAP1, DDX49, FGFR3, SYNGR2, SPRTN, HEMGN, REX1BD, RFC4, TEX15, HBA1, PIGH, VAMP8, PDZD8, EIF4H, CSNK1A1, ZFAND2A, ASH2L, PKP3, FEZ1, PRDX2, PPP1R14C, POLR2L, CAPRIN1, FIBP, SKIC8, HMGN2, RPS27A, EED, PSMA1, RCC1, TARS1, PBX2, PTBP3, C1GALT1, MSRB1, RRP8, BIRC5, CALR, CHST2, SPN, CENPV, IMMT, H2BC5, GDI2, ATP5PD, TRMT112, RPL29, NDUFV2, ETFB, NET1, RNF126, CHPF, AHCYL1, RPS3A, UQCC2, CCT4, RPS28, PPP1R15A, EPHB6, STRBP, ATF4, MRPL42, LIN28A, GADD45A, CTR9, MRPL40, PSMD13, VPS25, HAX1, HIGD2A, BBLN, CERS2, IPO7, PSME3, HOXB2, NDUFA13, DHPS, SPCS3, PPP1R9B, ZNHIT1, SRSF2, LDHA, GNPDA1, GTF2F1, NENF, MFGE8, FHL2, CBS, CAPNS1, RPS10, MRPS35, GLRX2, HHEX, CYC1, NEU1, FAXDC2, NUTF2, CDC42, HES6, TUFM, KLF1, PPIA, TOMM40, MRPS10, RPS19BP1, KLF3, PCTP, WASF2, APLP2, COA6, SRP72, CHCHD4, COA3, MRPL32, CSNK2B, CHPT1, SNRPA, CD164, SNRPG, SLC1A5, ZNF146, IMP4, ZEB2, DNMT1, PPP1R35, SCG3, ABT1, NT5C, IFITM2, C1orf52, SMIM1, LARP1, VDAC3, SCD, RPS23, MRPS18C, PTMA, TMEM258, HSPB1, ARL4A, JUP, PICALM, SLC25A37, MRPS18B, BAG4, HM13, TFRC, SART1, ST6GALNAC1, CWC15, GNPAT, CCDC167, RPS2, MTIF2, SAMSN1, HBQ1, TPX2, FAM89A, EIF2S1, PRKAR2B, RHAG, TXNDC17, COQ4, HBB, NMU, CFL1, PMVK, ISOC2, MRPS2, MRPL23, NPM1, ZNF273, CITED2, TMEM98, PDXK, H1-10, HBZ, BLOC1S2, SSBP4, RNF139, CAP1, PNO1, MDK, DIMT1, EBNA1BP2, UBC, ROMO1, ZNF706, DPF2, GFI1B, SEC61A2, SBDS, RNASEH2A, MRPS15, CCT3, NANS, ATP6V1G1, OLA1, RHOA, ILK, BET1L, CLIC1, EEF1A1, COASY, BAX, TCAIM, SRRD, HBG1, SACK1A, CHCHD1, HNRNPA1, TXN, TMSB10, AP3D1, RBM17, CCDC85B, ELAVL1, NSA2, DNAJC8, MAP2K7, UQCRC1, RAE1, RPL5, APEX1, MPZL1, HSP90AB1, FADS3, VAPA, TRAPPC4, TOMM20, TMEM147, DNASE2, MRPL17, ACTG1, YTHDF2, SEC61B, CCT5, MEX3B, RNASE1, NDUFAB1, SRSF7, AKIP1, CLEC11A, RPL23, MPST, VDAC1, PFDN5, DAD1, AK1, UBE2D2, UCHL5, PTPRC, PLIN3, EIF4A2, HOXB7, COL18A1, RMND5B, STMN1, ANAPC16, FADS1, KHDRBS1, RPL27, SMARCA4, RPL23A, ID1, GATA2, BANF1, CEBPZ, RPL21, MYL4, RPL18, KIT, PCBP2, DRAP1, SUMO2, RPS6KB2, ANAPC7, TIMM44, CHD4, MZT2B, BAG6, MTRF1L, MAPRE1, ISG20L2, NUDT4, FSCN1, TUBB, MACROH2A1, UBB, RNF213, NELFE, R3HDM4, SKA1, TMEM14C, TMEM160, SPCS2, ST3GAL5, XPO5, RNASET2, RPL26, ISYNA1, RAB31, CTSD, ZNF580, PHYKPL, PTP4A2, MTDH, NUDT3, JUNB, TGFBR1, UQCRH, ATP6V1F, SRSF1, ANAPC5, EEIG2, CLTC, HBD, B2M, NAMPT, ATP1B3, NAP1L4, YWHAG, TIMM13, COA4, RNH1, LSM10, ALKBH7, ZC3H8, LGALS3, IMPA2, ENO1, SF3B2, OR2AT4, COX6A1, PRDX1, LSM7, HRAS, CDC5L, UQCRQ, LUC7L3, MFF, APRT, CTSC, NUDC, ZFP36L1, CDC42EP3, SQLE, HDGF, NDUFS7, FKBP1A, CCDC137, CFD, AGPAT1, ENSA, COPZ1, CCM2, MRPL24, SLC44A4, PIM1, HNRNPA2B1, FKBPL, SERBP1, CRELD1, AZIN1, RAC1, RPS13, ZMYND8, SRPK1, LRRC47, PCBP1, UBTF, DTX2, STMP1, GATAD2A, GPATCH4, RPN1, EIF4EBP1, SOCS3, PSMF1, POLR3K, SNRNP25, NPTXR, TIMCC, FSAF1, NQO2, ARPC3, PGP, FUT1, RAD23A, CTSL
